Paper: PMC9283858
Gene lists read by software from the paper's tables and supplementary files (Rummagene). Names were converted to human gene symbols, whatever the organism studied; row order is not kept.

Column: Table_4.xlsx-Supplementary_Table_4_CellTypeS-gene_name
Caption: by signature genes ( Figure 2A , left panel; Supplementary Figures 4A, B ; **Supplementary Table 4**)  Click here for additional data file
Genes (105): SLC17A1, MS4A6A, CX3CR1, NUPR1, CPE, PPP1R1A, ACSM2B, CDH6, NCOR2, HCK, IGSF6, SLC26A7, CD96, CD163, MOXD1, OLR1, LRP2, PLAU, UGT2A3, CSF1R, UMOD, RCAN2, LILRB2, SMIM22, IL18, MFAP4, JCHAIN, HSD11B2, CD300E, SLC13A1, LY86, TMEM213, LILRB1, DPYS, SLC4A1, FOXC1, EXOC3L2, COL1A1, C1QA, LGI2, SCNN1G, STC1, IGFBP3, LYZ, SPI1, TMEM88, HMGCS2, PHYHIPL, CCN2, ERP27, SLC17A3, PDGFRA, LRRC25, SPTBN2, SLC13A3, RNASE6, ADH1B, GATA3, C1orf162, FXYD4, HSPA12B, PTGER1, GMDS, FAM167B, KIT, LST1, CUBN, PLVAP, SLC12A1, RAMP3, GLYAT, C1QC, ATP6V0D2, MUC20, ACSM2A, EMILIN1, MMRN2, AQP2, AKR1C1, FCN1, COL1A2, MZB1, AQP3, ATP6V0A4, ACTA2, DNASE1L3, SMAD9, MNDA, TSPAN8, DERL3, ENPEP, C1QB, VSIG4, CD34, ADGRL4, LUM, POU2AF1, CLDN10, F13A1, SCIMP, ATP6V1C2, BCL2A1, ID4, ALOX5AP, CD3D

Column: Table_3.xlsx-reduced_after_injury-Unnamed_2
Caption: mapped these new classifications and phenotypes on human and mouse renal allografts (37) (https://www.ualberta.ca/medicine/institutes-centres-groups/atagc/research/gene-lists, **Supplementary Table 3**)  Click here for additional data file
Genes (491): GNA14, SLC6A20, PPP1R1A, TTPA, HBB, COL4A4, ASB9, AFM, BMP6, PAX8, GABPB2, ITGB8, EPB41L5, PTER, POU3F3, RAB17, TOX3, TPD52L1, PAQR9, DBT, IYD, MCCC1, AQP6, CGREF1, SLC4A1, IRX3, ARNT2, C1QTNF3, FOLH1, PTPRB, COASY, ADH1C, KNG1, MSRB2, PHLDB2, NAT8, CYB561, FAH, GHR, DDAH1, FMO5, CYSTM1, SLC17A1, SLCO2B1, SEMA3B, MPPED1, SGPP2, ACSM1, ADTRP, PDZK1, ACOX1, KLF15, CYP2A13, SULT1C2, ST6GALNAC2, TMPRSS2, F13B, CLDN8, RHCG, SORBS1, AKR1D1, HSD3B2, IGFBP3, PGAM2, GK, ADGRF5, MMUT, SUSD2, XYLB, DNASE1, FOLR1, USH1C, SLC22A6, CYP2E1, TNS1, RIPK4, ALDH2, ATP6V1B1, SPARCL1, KCNJ16, PRKAA2, CLCNKA, RASSF6, TSPAN8, DAO, ATP6V0A4, IGFBP7, EMCN, CHST5, DNAJC6, PRODH, RGS5, HGD, ATP11A, FGF1, SEMA3C, SLC34A3, PLCB1, AQP3, ID4, PECR, BMP7, ALDH6A1, CYP4B1, NGEF, GCHFR, ACADM, DIO1, SOD3, RHOBTB1, ENPP6, HLF, RBPMS2, PLLP, GPM6A, PDZK1IP1, S100G, NLRP6, CA14, GSTT1, MAL, CLDN2, HNF4A, AMACR, PAFAH2, SOSTDC1, EHF, REEP6, CA3, SLC25A15, AASS, PRSS8, CAST, COL4A3, SLC2A5, USP2, FLVCR2, FOXI1, FADS3, ELOVL2, FRZB, KIAA1191, CES1, COBL, CYP7B1, P3H2, GAS6, EPCAM, ABCC9, SYCP3, FMO2, SLC15A2, SLC16A7, HTN3, PDK4, AMN, TCEA3, TIMP3, BICC1, CDA, PLS1, G0S2, KL, GPX3, NEU2, HOXD10, B3GALT5, SLC22A8, CYP4A11, NPHS2, EGFL6, AADAT, STXBP6, MYO5B, ALPL, SLC34A1, LRRC19, BDH2, CDCP1, OPLAH, DEGS2, FGA, FN3K, ACSM3, CBS, ATP6V0E2, GGT1, TMEM176B, PPARGC1A, SLC13A2, AQP2, ACOT2, DGAT2, AADAC, REN, OSBPL6, CDKL1, AIF1L, TRIM63, GJB1, ENPEP, NPL, RAB11FIP3, ABCG2, DPYD, LIFR, PCK1, LDHB, ALDH7A1, SORD, ALDH4A1, SULT1A2, PCBD1, BKGD, OGN, AQP1, LIMS2, AKR7A2, DECR1, SLC12A1, PTGFR, AGXT2, MCCC2, GRB7, ACAA2, PIAS1, SOX17, LRP2, GJB2, LACTB2, SCN4B, ADGRL4, REPS2, GALNT11, TTR, ACE2, GAS2, RHBG, PROM1, SLC26A1, OLFM4, PC, KANK1, AQP11, ASS1, DAB2, PTPRK, DPEP1, ASPA, BHMT2, IFT81, SPINK1, PROC, DMGDH, IGFBP1, SLC1A1, ACKR3, AK3, CA4, CUBN, HIBADH, SLC19A3, SLC13A1, SEC62, GSTT4, HABP2, SERPINF2, C8G, BCKDHA, PPA2, HADH, RIDA, CLYBL, SLC30A2, PAPSS2, PDK2, MOGAT1, CALB1, PTGER3, MLXIPL, NDRG1, SLC44A4, GYS2, HAGH, GPD1, CCDC198, HSD17B2, CCKAR, VDR, CDH16, IDUA, G6PC1, SLC3A1, GLDC, SGK2, HPD, QPRT, PAH, ENPP2, WNK4, SLC13A3, MYL9, FHL1, PTH1R, PDE1A, SUCNR1, MYORG, LYPLAL1, FUT9, PKP2, PBLD, SLC41A1, GUCA2B, PYROXD2, HPN, PGAP6, IGFBP5, DNASE2, KCNJ1, GLYAT, FXYD4, SLC39A8, SLC22A7, CLN6, FMO1, GPC4, ERBB3, FBLN5, UPB1, KCNJ15, KIAA1614, SH3GL2, NTN1, MME, RDH16, CTNNAL1, DLEU7, MEP1A, CYP2A7, MYO6, PKHD1, PTGR2, ESRRG, SPP2, ADRA2B, SOX6, ACY3, GMPR, LPAR3, AKR1C3, APOM, KHDRBS3, ALDH5A1, SLC22A23, CIDEB, CLTRN, CSAD, ADH1B, SUGCT, MYLK, MEP1B, DDC, PDE9A, SLC12A3, DDO, TINAG, L2HGDH, FAM13A, HPGD, SLC9A3, LDHD, VIL1, GCDH, KLF9, DHTKD1, CELA1, SLC25A10, SLC16A9, ALDH9A1, HNF1B, IVD, GSTM3, GNMT, ITGA8, IGFBP4, ATP1B1, PIPOX, ENTPD4, CYP24A1, OXGR1, CPT2, GSTZ1, ME1, SARDH, OLFM3, PCCA, ACAT1, TPMT, ALDH8A1, ACOT4, EPS8L2, NPHP3, TREH, DUSP22, AP1G1, ACOT12, TEK, GOLM2, ENTPD5, OCLN, IRF6, GSTA3, GNAI1, ABHD3, TRPV4, TCF21, EGF, TFPI2, PFN2, SECTM1, ABCC2, ENPP3, FXYD2, CRYM, BBOF1, AGTR1, TPK1, BMP4, SRR, ADGRG1, CRYZ, GATM, IGSF11, CA12, COQ6, AQP4, NHERF4, EPHX2, PANK1, APLNR, ACOX2, RAB3IP, KIF12, EMX2, DCXR, TRAP1, SELENBP1, SLC51A, GLUL, DMTN, SULT1A1, CTH, ABAT, SLC27A2, ALDH1L1, GSS, KHK, SCNN1G, MAP7, SFRP1, CHPT1, TFCP2L1, ITGB6, GLYCTK, VNN1, VLDLR, NUDT12, TRPC1, NR1H4, CLDN10, ALDOB, ITGA7, BPHL, GABRB3, TCN2, CTSF, TMEM176A, PPP2R3A, HAO2, SLC4A4, CLCNKB, TLN2, CA5B, STARD10, CRYL1, EHHADH, FAM13C, UGT8, ADHFE1, CDO1, GIPC2

Column: Table_3.xlsx-reduced_after_injury-Unnamed_7
Genes (60): SLC26A4, SLC16A4, SLC12A1, SLC22A2, SLC4A4, SLC37A4, SLC9A2, SLC1A1, NHERF2, SLC16A2, SLC22A13, SLC19A3, SLC25A15, SLC22A12, SLC5A11, SLC7A13, SLC14A2, SLC22A5, SLC2A5, SLC13A3, SLC40A1, SLC13A2, SLC6A13, SLC4A9, SLC6A19, SLC4A1, SLC23A1, SLC12A3, SLC15A2, SLC22A8, SLC34A1, SLC22A9, SLC5A1, SLCO4C1, SLC13A1, SLC22A17, SLC26A1, SLC2A2, SLC17A3, SLC18A1, SLC67A1, SLC7A9, SLC39A8, SLC22A1, SLC22A7, SLC34A3, SLC4A11, SLC6A18, SLC7A4, SLC10A2, SLC30A2, SLC16A9, SLC22A4, SLC5A2, SLC39A5, SLC7A7, SLC2A4, SLC5A8, SLC38A3, SLC17A1

Column: Table_3.xlsx-reduced_90_in_day_21_mouse_al-Unnamed_2
Genes (108): UGT2B28, F13B, ASS1, FUT9, GYS2, ACOT12, INMT, CALB1, PAH, AKR1C1, CYP7B1, CA4, GPD1, DHTKD1, PCK1, CA3, LRRC19, G6PC1, ELOVL2, ABCC2, ALDH8A1, PECR, UGT2B17, HPD, CA14, APOM, ACY3, PANK1, FGF1, HNF4A, AFM, CYP4B1, CCKAR, GAS2, KL, HSD3B1, AKR7A2, SUCNR1, DNAJC6, AKR1D1, CAST, BHMT2, HGD, AMACR, CYP24A1, ASPA, ADTRP, ALDH4A1, LPAR3, KLF15, MEP1B, TREH, AQP3, FBP1, GCDH, AQP2, PC, IGFBP1, AADAT, KCNJ15, PPARA, FMO5, LRP2, REEP6, ACOX2, FAH, DMGDH, MOGAT1, SORD, PBLD, ABAT, AQP4, AQP11, SERPINF2, TRIM63, GLYCTK, AKR1C2, SUSD2, AADAC, SARDH, DEGS2, GABRB3, CES1, EGF, CTNNAL1, ABHD3, TTR, ADHFE1, LACTB2, PRODH, CYP2A13, ACAA1, SGK2, DNASE1, CUBN, SPP2, CTH, FMO2, CYP2E1, GSTZ1, ACSM3, GJB1, DDC, TRAP1, EHHADH, GNMT, ACSM1, HLF

Column: Table_3.xlsx-injury_repair-Unnamed_2
Genes (291): DPYSL3, LHFPL6, COL4A2, ARVCF, SLC7A6, JUND, SBSN, HAVCR1, PITPNM1, SMOX, CX3CL1, IHH, RLIM, TAGLN, LGALS3, LOXL2, ZYX, TGM2, RPS13, PLAUR, TMCC2, COL8A1, WSB1, VEGFD, RELA, GNG10, HNRNPA1, COX6B2, CCN1, PROS1, VARS2, VIM, GJA1, PFKP, CXXC5, PHC2, RIOK1, TAX1BP3, MMP24, PHGDH, CD248, TSPO, THBD, STEAP1, GNAI2, CCN4, ACOT7, PDGFB, EEF1B2, KLF5, CAVIN3, SLC75A1, CRISP3, PAPPA, YWHAH, RBPMS, RPL32, CSRP1, GPT2, TSC22D1, AKAP12, ELF3, CSNK1E, CHRNB1, MAPKAPK3, EFEMP1, PTPN12, HSD3B7, FKBP10, SSBP4, MCL1, EIF6, ATF4, ANXA5, VASP, ADAMTS1, RPS21, SIRPA, HPS3, TGFB1, KDELR3, GSTO1, PABPC1, TOMM7, SSBP3, LEPR, RHOD, TRIM47, RRAD, MT2A, MAP3K1, DDR1, COMMD9, SOCS2, CLDN1, RPL17, HPR, PEA15, S100A11, RASD1, SERPINB6, IL17RB, EIF4EBP1, MMP23B, RPS11, KRT7, CLDN7, CD9, TAF4, COL4A1, CHEK1, YIPF1, MYH9, HSPB1, CPNE8, TPM2, NREP, CLDN4, AJUBA, RPS10, NFKBIA, CRLF2, RPL13, ARPC1B, S100A10, HEXA, ADGRG2, YBX3, NUDT3, BSPRY, NOTCH3, NRAS, KLF6, BHLHE40, SERTAD4, GDF15, CMTM3, FMNL2, NUDT21, STAP2, RAPH1, ORM1, LXN, RASL12, AFG3L2, SYNPO, PNRC1, TOB2, SELENOH, FZD4, RHOB, MOV10, OSMR, MYD88, MRPL37, LITAF, JUN, S100A6, CARHSP1, ANXA6, KRT4, RPL12, ANXA1, HTRA3, ACTN1, HP, TUBA1B, IMPDH2, DUT, PLAT, NRM, FNDC4, SCARB1, MAN1C1, TACSTD2, TES, LAD1, KCTD1, DDX39A, MAP4, PANX3, CAVIN1, TIMELESS, ANKRD6, CPE, DAP, PGD, TAGLN2, PRKCH, CEBPB, CP, BCL3, FXYD5, RAB3D, CYGB, SPECC1, JAM2, COMT, SH3BGRL3, GRN, CSTB, CLIC1, LGALS1, RALY, PLP2, MMP8, KCTD10, ACSL4, ZFP36L1, RPS18, RPS24, RPS14, DHODH, F2R, SPHK1, SERPINA3, FLVCR1, FABP4, KIFC1, KCNK1, PCSK7, PTPRF, AEBP1, OSTF1, COL15A1, HYCC1, RAN, FOSL2, F2RL1, TNFRSF12A, IER3, MCM4, RPL13A, CDC25B, ICAM1, ARG2, ALDH1A2, CTSD, SLC44A2, BAG2, PPP1R18, STAT3, TNFRSF1A, RPS9, MVP, GPRC5A, WFDC2, IGSF8, SEMA7A, CD14, SLC7A5, SIPA1, ABCA1, SPIDR, MARK1, EMILIN1, RCSD1, LMNA, PCNA, RPS12, PHLDA1, SPARC, RGS4, SPRR1A, HACD1, MCM7, PSAP, GC, MAL2, CAMK1, IMMT, PPP1R14B, C3, TPM4, KRT8, CLDN3, ANXA2, RRAS, ANXA3, PRSS23, ADA, KRT18, ME3, CRLF1, CTPS1, LGALS7, PLSCR3, FST, CALM1, TUBB, CORO1C

Column: Table_3.xlsx-injury_repair-Unnamed_7
Genes (191): ANKH, TYROBP, COL6A3, CYP1B1, GPR153, S1PR2, SLCO4A1, DDR2, PGLYRP1, ACTA2, CRYAB, SERPINA1, TIMP2, EWSR1, ALAS2, COLEC12, CNN2, SMAD1, H2AZ1, CENPF, RRM1, FDFT1, GSN, LUM, CFD, SPON1, SMOC2, COL14A1, HBA2, MMD, MMP7, COL6A1, SERPINH1, FSCN1, CNTN1, NUSAP1, LUC7L2, AXL, HOXB6, SRPX2, HSPA1A, HSPA1B, COL5A1, PLA2G4A, DSEL, RAB8B, GPC3, PBK, CCNF, KRT19, SSPN, RCN3, PENK, CFH, PRKAG2, PPBP, FRK, CXCL12, MUC1, FKBP7, TNC, NID1, RGS2, SYTL2, ECT2, MCM2, REPIN1, MYADM, PRP4K, MYOF, ADAMTS2, FBN1, COL1A2, NEK2, SULF1, RAB31, KIF11, PAQR5, HMMR, PTGER4, GPSM1, SLC7A1, C1QA, CALCRL, MCM6, CAPN5, KANK2, COL3A1, TRA2A, ASPM, COL6A2, ZNF462, LTF, FSTL1, EFEMP2, TUBA1A, RCAN2, SLC19A1, TSHZ1, CASP8AP2, VSTM4, MIS18BP1, CTSK, PLTP, CKAP2, CCR2, ZBTB21, ADAM12, MRC2, CCDC34, LBP, COL5A2, MYO1B, AKR1C4, THBS2, PTGDS, ARHGDIB, MDK, ARRB1, SH3BGRL, KYNU, SLC5A1, MGP, GPM6B, TUBB, CSF2RA, DYSF, CTSS, BEX1, COL18A1, MYH9, HBD, ID3, LGALS9, MMP2, DDIT4L, GOLM1, CFHR1, RRM2, NDN, FLI1, SEPTIN4, RCN1, APOE, IRF9, CLU, TGFBI, LY6E, LYN, IL33, DSG2, SLC38A2, RHEB, PTGFRN, HMGN2, DCN, APOBEC1, NUB1, CNP, FCER1G, ADGRE1, BGN, BIRC3, EPB41L2, FN1, MARCKS, DSP, CX3CR1, CDC20, PNISR, CYRIB, TIFA, COL1A1, LCP1, STAB1, MATN2, OLFML3, GUCY1A1, SERPINE2, SMARCD3, KMT2C, MFAP5, F13A1, ADIPOQ, CDH11, PAN3, DPT, STC2, PDPN, SNCA, H2AC8

Column: Table_3.xlsx-injury_repair-Unnamed_12
Genes (29): SERPINA3, PTPRC, OLFM4, PI15, RARRES1, MEGF11, AKAP12, CDH6, SLPI, CTSS, EVI2A, EGR1, ADAMTS1, ADAM9, FCGR3A, PTX3, MT-ND6, FOS, OSMR, ITGB3, SOD2, NFKBIZ, NNMT, S100A8, LCN2, TMEM252, ITGB6, LTF, VCAN

Column: Table_3.xlsx-CTL_associated_transcripts-Unnamed_2
Genes (23): CD8A, GZMB, NUSAP1, GNLY, ITK, PCLAF, CD3D, TRA, GPR171, GZMK, CD2, CXCR6, IL2RB, RRM2, CST7, KLRK1, NKG7, PRF1, IFNG, NELL2, GZMA, STAT4, LCK

Column: Table_3.xlsx-Effector_T_Transcripts-Unnamed_2
Genes (5): CD3D, NELL2, GPR171, TRA, CXCR6

Column: Table_3.xlsx-Gamma-IFN_and_rejection_transcr-Unnamed_2
Genes (42): GNL1, HLA-DQB2, GBP2, CD74, DTX4, CXCL10, HLA-DMA, HLA-DRB1, SERPINA10, IFI27L1, HLA-DQB1, C1R, GBP4, ERAP1, IRF7, PSMB9, C2, HLA-DQA1, LGALS3BP, PSMB10, HLA-DMB, CXCL9, HLA-DRB3, SERPING1, PSMB8, TAPBP, STAT1, HLA-C, PARP14, HLA-DRA, HERC6, HLA-E, HLA-A, GBP6, PLAAT3, IFIT2, XDH, B2M, BST2, IL18BP, IRGM, PSME1

Column: Table_3.xlsx-Gamma-IFN_and_rejection_transcr-Unnamed_7
Genes (128): CASP7, PIK3IP1, NAAA, PPA1, DTX3L, OASL, CTSC, ADAR, LAIR1, INPP1, CYBB, GSDMD, IFI44, PLCL2, SLAMF8, RTP4, TNFRSF14, CYP4V2, ZC3HAV1, CASP12, PHF11, AK7, RNF213, ZC3H12D, P2RY14, SLAMF6, HCK, CD274, NOD1, TRIM5, CIITA, IFIT3, HERC6, TAP2, CD86, UBE2L6, EIF4E3, RNASE6, TMEM140, DHX58, TOR3A, ZMYND15, ATP8A1, SLC2A6, CD40, IRF1, USP18, PARP11, ECE2, ENPP4, MISP, ENC1, SERPINB9, IFIT1, LACC1, TMPRSS4, HPSE, LY86, RNF19B, RSAD2, ITGA4, AREL1, IFIH1, TOX, PTPN6, CCL19, IFI16, PARP14, TUBA8, VRK2, WARS1, STAT1, RARRES2, CCRL2, RBL1, FCGR1A, THEMIS2, RBM43, TAPBPL, CMPK2, TRAFD1, SNX10, FABP7, XAF1, IDNK, SECTM1, AKT3, DNASE1L3, BST1, CCR9, PFKP, EXOC3L4, IL18, VCAM1, PNP, MLKL, UPP1, HLA-DOB, HLA-A, PARP12, PARP3, SAMHD1, IFI35, PARP9, ACOD1, BSPRY, PIGR, DDX60, FBXO6, PRDM1, CYRIA, STAT2, BATF2, C1S, OAS1, TRIM21, TIFAB, SELL, IRF8, FCGR3B, EIF2AK2, HK3, ISG15, MARCHF1, TNFSF10, AIF1, TLR3, CCL5

Column: Table_3.xlsx-Gamma-IFN_and_rejection_transcr-Unnamed_11
Genes (190): ATF3, CASP1, ICAM1, PSTPIP2, GZMA, PARP9, APOL1, BATF2, MDK, CXCL11, TNC, SECTM1, DDX60, RHOBTB3, TNFSF13B, KLF4, CCL2, CEBPD, PSME2, TAP1, TAP2, KCNJ2, GBP4, IFIT5, C1S, IFITM1, XAF1, IRF1, BTN3A3, LRRK2, IDO2, PLSCR1, IFIT2, IFIH1, IRF9, IRF8, HCAR3, RTP4, CD38, PMAIP1, MAP3K7CL, HLA-DRB4, USP6NL, CALHM6, IFI35, OAS1, SUCNR1, PSMB10, DDIT4L, CXCL9, STAMBPL1, C1orf21, IL15RA, C1R, VRK2, C1QC, TIFA, SAMD9L, RIGI, TCIM, STAT1, PCDH7, HLA-DOA, HLA-DMA, TRIM21, FAM117B, CTSS, EDNRA, SRGN, OAS3, PARP12, CXCL10, BTN3A1, TAGAP, GBP5, APOL3, PLA1A, TOX3, RNF213, PIK3AP1, SP140L, AQP1, IFIT3, CCL20, SOCS3, UBE2L6, SOCS1, VAMP5, SLC27A2, PSMB8, F3, HLA-DMB, IL32, JAK2, ITGA6, APOL6, TNFAIP2, LIMK2, IL18BP, CCL8, ASPHD2, CD74, IFI44, C1QB, LMNB1, SERPING1, GBP1, HLA-DPA1, SAMHD1, SP110, IDO1, SOD2, SHFL, IL15, TGM2, RELN, RARRES1, PARP14, TRIM69, ISG20, HLA-DPB1, TRIM22, HLA-B, SLAMF7, IFIT1, ACSL5, HLA-E, IFI27, GBP2, NRK, LGALS3BP, OAS2, CMPK2, N4BP2L1, CD40, ISG15, TAPBPL, LGALS9, STAT2, WARS1, FAM241A, TYMP, PDE4B, DRC8, HLA-DRA, MX1, CXCL2, LAP3, GBP3, GCH1, ANKRD22, TNFSF15, PIGR, FBXO6, BST2, IFI44L, RIPK2, APOBEC3G, PLAAT4, RND3, IFI6, SLC2A5, SLC15A3, ARNT2, COL8A1, NTN4, EPSTI1, SLC6A12, TNFAIP6, MICB, C2, APOL4, CD274, P2RY14, HLA-F, RNF19B, HLA-C, CLIC2, DTX3L, NME7, HLA-DQB1, HLA-G, TNFSF10, APOL2, PCLO, BTN3A2, HLA-A, NLRC5, ANGPTL2, PSMB9

Column: Table_5.xlsx-downstream-gene_name
Caption: sets were determined and used to establish a diagnostic model ( Supplementary Figure 7A; **Supplementary Table 5**)  Click here for additional data file
Genes (6): ARHGAP30, CD247, FGD3, NKG7, CD6, CCL5

Column: Table_5.xlsx-upstream-gene_name
Caption: sets were determined and used to establish a diagnostic model ( Supplementary Figure 7A; **Supplementary Table 5**)  Click here for additional data file
Genes (8): RPS19BP1, UBB, PRDX2, PTPN6, FTH1, EWSR1, CXCR4, CD44
